Source: Rummagene, which extracts columns of genes from supplementary tables. Genes are given as human symbols even where the study used another organism, and not in the table's order.

Genes (675): SGMS1 ARL4A RDX TM4SF1 ELOB MRPL17 SMARCB1 ZNF578 YTHDC1 NUTF2 ANP32B VIM UBE2U GAS7 PBX3 LANCL2 PSMB10 STARD3NL FLT1 PTPRR GET1 WDR45B WIPI2 PRKAR2A SON BMERB1 FKBP2 MYOCD TOP6BL RMDN3 ITGBL1 RHOC ODC1 ADIPOR1 ST13 MAF1 EIF4G2 TPP2 GAREM1 UCHL1 PEG10 TMEM106C SLC20A1 ELOC EIF3D CDCA5 EHMT2 TFG PFDN2 COG3 IQGAP1 CFAP299 LSM12 TMEM11 NSA2 EEA1 RAD51C RNF5 PRPF8 PAK1 NKAIN1 FLOT2 SIX3 PNRC1 CCNC NXPE1 SMG7 CFAP97 WBP11 UXS1 AP2M1 PABPC1 WWP1 DLGAP3 HNRNPF NRAS CEBPG RPS14 CNPY2 WDR1 ARF3 PPA1 PMEPA1 HNRNPD SNX5 ZC3H14 VEZF1 PRRC2A CLEC2D ACSBG2 PSMB4 PCNX2 MACF1 PTP4A1 PHF6 NDFIP2 PDAP1 HNRNPA2B1 UBE3A RASAL2 GCDH NSD1 DAB2 STK35 CDC42EP3 RGS10 TMA16 DNAJC19 RPL13 MICOS10 SMIM7 MEAK7 DKC1 CHD9 GUK1 COPS2 CISD2 EIF1AX SPTSSA ANOS1 HNRNPU TAGLN2 EIF4EBP1 SMAD3 TUBA1B YWHAZ YWHAE LYRM4 AKR1B1 PUS7 CDC26 ADAR DNAJB11 NBN CALM3 CSNK1E GCSH PTGES3 HNRNPUL1 MRGBP ARHGAP15 FAM151B BICC1 SPAG16 FTL TRAPPC12 HSPD1 ZDHHC5 MLLT10 NXN ARHGDIA PREPL IPO9 RAD23A CDHR2 ETF1 SGMS2 RPS8 TMEM154 LIMD1 RBM39 SMIM12 TNPO1 CANX ARPC1A NASP BCAS3 USP14 PLD5 ZDHHC4 GLRX3 AFAP1 AHNAK VPS41 LDHA HDDC2 VDAC2 IGF2BP2 PSMA2 DDX3X LRRFIP1 BOLA3 RAB1B XPO5 DNAJA1 SAP30BP FUBP1 MRPL11 TRMT112 BNIPL GTF2A2 RPS29 ZC3H15 SEC61G C11orf58 LSM1 TPM3 LUC7L3 ENSA CMKLR2 CNBP CSDE1 ZBTB3 TMPRSS11E RANBP1 CDK4 KCTD20 PSMC1 COL25A1 TMEM126A RPL10A UBAC1 ING2 MAPRE1 TBC1D5 EHHADH THSD4 SFRP1 TNFRSF12A EMC7 RPS3A ARF1 GLYR1 RPL18 SUMO3 SMC1A NCALD XRCC6 MFF MAP3K20 PTPN11 HINT1 ADAM9 BEX3 RPL15 ARSJ HNRNPH1 RPS6 TRA2A TCEAL9 LARS1 SFPQ SLC25A6 RBBP7 DAPK1 AQP1 RPS21 TSN PLEKHA4 AFF1 AKR1B10 EPHA3 SRRM1 GPM6A ACIN1 LRP1B ECHDC2 TCEAL8 SF1 PPP1CA ARMCX4 PLP2 NOL8 PRMT5 RABGGTB GPX1 CCND1 CRIM1 UBE2V1 TRIM44 MLEC GON4L H1-4 HNRNPR SERPINE1 PPP1R14B VCAN NARS1 RTRAF LYPLA1 CRIP2 ZNF146 DOK5 VAPA RPS23 MRPL12 BPGM CREB1 YWHAG LSM5 MYL12B EIF1 DYDC1 PLK2 MCUR1 ECT2 GRPEL1 HDLBP ARK2C WASHC2C PAX6 ARL4C VARS1 PCBD1 ST6GALNAC3 RPL7A TKT TEX30 SYT5 KLC1 ARL8A RPS12 PPM1D SERBP1 SSNA1 SMIM15 CGGBP1 TIMM50 ENPP2 CCNG1 TRAPPC3 HINT2 FN1 CLINT1 TMEM54 GRIN2A NAE1 PIEZO2 MPHOSPH6 YWHAQ NPLOC4 PFN1 LPAR4 MRPL1 MMGT1 RCAN1 VEGFA RPLP1 LY75-CD302 C22orf23 HNF1B LAP3 ATG3 RBM12 PEA15 H2AZ1 ZCCHC17 TUBA1A PKIA UHRF2 CSNK2B WDR43 TUBG1 ZFP91 STX3 YBX3 DOCK9 STOML2 NBEAL1 TMPO SLC35B1 NME4 ATF4 POLR1D PARP6 COPS9 ST6GAL2 TMEM147 CHMP4B GTF2F1 SYCP1 RWDD1 IMPDH2 HMGB2 NUCKS1 EIF4H HNRNPA1 HSD17B10 ARMH4 AJUBA SH3RF1 ANP32E ZDHHC12 NAA10 APH1A LSM10 ARL8B RIPPLY3 ARL5A PSME3 UBE3C SEPTIN7 PLAC8 EIF3M TCEAL4 H1-0 UHMK1 BZW1 UGDH MEAF6 CD2AP AMDHD1 HS3ST1 U2AF1 RRM2B CLTB ICE1 EEF1G TRAM1 HBEGF RPS10 EIF3G NET1 N4BP2L1 CSE1L SRSF1 PAIP2 HDGF EIF2S2 PALLD DPM1 HSPA8 HAX1 BAIAP2L1 SLC25A39 EZR NDEL1 PA2G4 DBNDD2 SEZ6L2 ITFG1 ATP5ME TMEM134 PDCD10 ABCD3 NDUFB8 ATAD3A GNL3 PTBP3 LDHC YBX1 ABHD13 CSNK1D ILF2 CAMK4 NDUFB11 SSRP1 RPL34 WDR25 CCNL1 EIF3J IMPA2 RALA KAT7 NPAS1 ZBTB35 CDK6 MARK3 BRK1 ARF6 TFPT LSM6 S100A16 SMAD5 PPP1CB MARCHF7 INHBA SLTM NACA TOB2 VPS4A HMGA1 SDC2 S100A10 SUMO2 CORO1C HMGN1 DNAH9 EMC8 TARDBP OR9Q1 MRPL23 RAB4A APEX1 KCNH1 ELOVL5 PAIP1 RGPD8 DAZAP1 RBX1 RFC2 TUBGCP2 BCORL1 EGFR YKT6 AAMP USP1 ACVR1 FKBP4 EIF4EBP2 NAA38 SURF6 SHCBP1L EEF2 DNAJB6 TMA7 GCC2 RNF4 TRIM22 TXNDC8 RPN2 PDE4A HNRNPK SAMD4A HES1 BNC2 PSMB5 STMP1 ABCE1 ELOA CITED2 BTF3 SENP5 ZNF682 FMN1 CLU CPPED1 XRCC5 HNRNPC TOMM40 RBM17 IVNS1ABP H2AZ2 RAB31 PTMA ATP12A NRBP1 NUP50 TIMM22 APOO ALDH1A1 ZC3H7B G3BP2 NOP56 DCUN1D5 IFRD2 TIMM9 SHROOM2 PSMD12 OLA1 PPP6R1 HMGB3 HSPA9 RPL26 PYGO1 RNPS1 ARPC1B PCBP2 GREM1 STK17A MORF4L2 ATP6V1F TMED2 ARL6IP4 WLS HELLS BTG3 RBIS TOMM22 TGFBR2 IK STRADB SMYD3 MOB1A RYR2 DDHD2 YWHAH DHX9 KXD1 CFL1 PHF20L1 ACVR1B SLC27A4 SH3BGRL EIF2AK4 TXN ARPC2 CLIC6 ENOPH1 RANGAP1 U2AF2 ZNF706 SYT2 NDRG2 LYPD1 SYNCRIP SOCS4 BCL2L1 TMPRSS4 SEC14L1 TMSB10 BPI ARL14EP CDK16 CFAP251 NFE2L2 PSMA7 PSMD11 OSTC DDX27 TOR1AIP2 ANKFN1 ARFGEF2 EEF1D CDK1 EEF1A1 KCNH4 SLC22A16 UBE2D4 CAST ARHGAP11A PABPN1 CHTF8 NRG3 FTH1 SLC5A11 PSMC3 STX16 UBE2C BASP1 PAX8 SLC26A3 PSMG3 SNX29 MRPS26 DNAJC25-GNG10 TUBB ABCF1 CLDND1 SCN1A ERGIC1 COX4I1 CHCHD3 PAPOLA TUBA1C CAND1 SREK1 PFKP PSPH PLEC ILF3 SRP9 PHOSPHO2-KLHL23 BRD3 KSR2 EIF5B EIF4A2 PFDN4 S100A6 PSME2 GPX4 MZT1 CCNA2 NAP1L1 PIM1 CLTA PTPN3 CYB5B MORC4 NEURL4 PDE6D RPS13 ASL ZFAND5 ZNF814
Column: oncotarget-07-66069-s003.xls-Sheet1-Table_S2_The_overview_of_differencially_expressed_genes
Caption: and normal at single cells level by differentially expressed gene (DEG) analysis using NOISeq (**Supplementary Table S2**)

Paper: PMC5323215
